Paper: PMC13604561
Gene lists read by software from the paper's tables and supplementary files (Rummagene). Names were converted to human gene symbols, whatever the organism studied; row order is not kept.

Column: v1.xml-Table_4-Gene
Genes (13): DBR1 GTF3A IFNAR1 IFNAR2 IKBKG IRF3 STAT1 STAT2 TBK1 TICAM1 TLR3 TRAF3 UNC93B1

Column: v1.xml-Table_4-Encoded_Protein
Genes (10): GTF3A IFNAR1 IFNAR2 IRF3 STAT1 STAT2 TBK1 TLR3 TRAF3 UNC93B1
